Gene lists read by software from the paper's tables and supplementary files (Rummagene). Names were converted to human gene symbols, whatever the organism studied; row order is not kept.

Genes (1851): OTULIN, CNOT10, USP35, FOLR3, STAMBPL1, SPC25, IL20RA, MGP, PPARD, JPH1, PSD2, SPON1, ST6GALNAC2, NUDT11, PTPRB, SGO1, LAMC1, TMEM139, RXFP1, ANAPC16, CNTN4, TBC1D10C, EIF3D, NRSN1, MMP1, CRTAC1, FYCO1, SNX2, TLE4, TMEM245, CNTN3, DAPL1, ANTXR2, KLHL14, BBS4, ITGB8, LRP11, ADAMDEC1, KLF4, MCM4, SLC2A5, DNAJB4, LYPLAL1, HELZ2, CCNB1, ZNF257, LAMA2, SQOR, LPCAT1, HBA1, SLITRK6, ESRP1, PPP1R14B, PNPLA4, MAN1A1, C5orf24, ATRIP, COL12A1, CAV2, HSPA12A, GJA5, NAP1L5, PTPRG, CCNDBP1, KPNA1, TRPC1, NPTX1, NR0B1, RGS18, BCAT1, REX1BD, RAB14, EZH2, PHLDB2, DOCK10, HSD17B2, SOX11, DSCAML1, CDCA8, ARHGAP27, NDFIP1, FAM13C, DTWD1, TMPRSS4, ZNF618, ATF6B, GPR137C, DYNLRB2, CFAP20DC, RPL22, DSTN, SYK, ANGPT2, PLAC1, KIF2C, LAMA4, BPNT1, SRI, AMDHD1, KNL1, DIPK1B, ARG1, SYTL4, EFEMP1, BBS12, LGALS8, NAALAD2, CYSTM1, ZNF396, PARM1, RGL2, HIRA, TBX3, PYM1, RAB1A, TM4SF18, ST8SIA2, H2BC5, ZDHHC2, GPR37, H4C8, HMGA1, CYBRD1, HEG1, ATP6V1D, HTATIP2, CXCL3, INAVA, CACNA1A, FANCA, SQLE, ADAMTS3, ABCA8, HELLS, KLF10, ENO3, KCNT2, GFM2, AJAP1, PHOX2A, PRKCA, RPF1, RARRES1, NME7, EFNB3, DPY19L3, DNMT3B, E2F8, FAM47B, EVI5, CAST, SOCS2, CHTF18, CDCA2, NALF2, KRTAP10-11, ACAT1, CDH24, LSM14B, RGS5, TEDC2, GPALPP1, PAQR6, GABRB1, MX2, GTSE1, INKA2, BLM, OSGEPL1, FERMT1, OR5K1, KCTD1, VPS8, MAGEA1, MAGEA4, RNF180, SLC16A1, CALML4, PCED1B, PLS3, UCK2, CALHM6, SYNE4, SMAD5, BRICD5, RPL3, CLDN4, IP6K2, CIRBP, SEMA5B, RABEP2, SLC26A7, KATNAL2, IRAK1, ASPM, MUC5AC, ALDH1B1, MYCT1, ENPP5, ACAA2, RSBN1, MTMR6, CENPE, C7orf25, DAPK1, OGFOD1, TAPBP, PAX6, EME1, MYH14, AS3MT, RGS3, GCAT, GGCX, CTHRC1, PCYOX1, RNASEH2A, PMP22, TMX4, PDE5A, GPR158, PGRMC2, ODC1, MAP3K8, HSPB3, DNAJC21, KCNRG, DHRS7, SCARA3, LSM4, FBXL17, TTC9, FILIP1, SH3RF2, CCDC90B, TYMS, CXCR4, TBX15, PLPP1, PSAT1, MRPL19, TROAP, MAOB, FEZ2, ESPN, MLLT6, SHOC1, RFESD, ITGAV, GLDN, CIT, CDCA5, NOL4L, RAB17, TFE3, AUNIP, EIF3M, HDGF, AKAP12, UNC5D, GRHL2, SEMA6D, RNF130, ICA1, NOTCH3, CDO1, PWWP3B, HDAC7, NEB, SEMA3F, IGF2BP3, UBXN10, SLC46A3, VMP1, L3MBTL3, SYBU, MAGEA11, NDUFA10, ESPL1, NLGN4X, SLAIN2, EMG1, RHOU, RDX, MYO5B, RUNDC3B, CPE, MECOM, RASSF8, TOB1, ARRDC3, TACC1, CATSPERT, TIMM21, AGGF1, NRP2, ANXA1, RACGAP1, UGT8, AZI2, CXCL14, ZNF3, H1-1, FZD7, BTD, PPM1H, DEPDC1, DYRK2, ACTR10, RAPGEF5, LIPG, TMEM123, POR, TRNAU1AP, SEPTIN10, CBL, CFI, HOXB7, ABTB3, MMP28, WWTR1, CASD1, PEX7, CENPK, NPTX2, FLRT3, CFL1, OVOL1, PRRG2, MTRF1L, MMP7, GARIN1A, SOWAHC, TPBG, SLC27A3, LEPROTL1, B2M, BOLA2, LHX1, CNRIP1, NELL2, DIAPH3, PLCL2, PEG3, TFPI, PDPN, RYR2, TRIO, SORBS1, EIF1, SLC9D1, MRPL12, GPR39, PCNX4, NAV3, NFIB, ECRG4, TMEM45B, LMO4, HSPA12B, UAP1, ST6GALNAC3, POLQ, TPD52L1, NRG3, SGK3, BDKRB1, NEGR1, ZIC1, HNRNPDL, PCOLCE2, FCHO2, STON2, PANK1, SNAPC4, BTG1, KCNMB3, B4GALNT3, MBD6, MCPH1, ERO1B, KLHL23, DPH6, FAS, GATM, GINS2, GPM6B, RCOR3, ARHGAP28, FOXRED2, CXCL17, MEDAG, MAP4K1, AQP6, CEP55, NDNF, TNFSF13B, NRN1, RAB22A, ATAD5, SGPP1, SASH1, TUBG1, C12orf56, RAB33A, GUCY1B1, TPX2, ITPR3, THSD4, E2F2, BDH1, PLXND1, NLRP1, ZCCHC9, LGALS3, SORD, ANKRD29, ZNF521, TSPAN5, BIK, CCDC110, ADGRG6, SLC66A3, LEMD1, ELOVL6, LGALS9, H2AC17, RAD51AP1, HAPLN1, ZFPM2, AGTR1, CTLA4, ANOS1, SKIL, PIWIL1, MAOA, LIMA1, GPRASP2, PAPSS2, SLC26A3, ZNF578, FOXH1, RHBDF2, COL6A3, NTN4, FOXM1, ALG5, EHF, TMEM37, TAS2R39, AIF1L, CLDN15, MTHFD1, FRMD4B, PDIA4, SOX6, S100A8, SLC8A1, RTKN2, CACNB2, RASGEF1A, NR2F6, HACD1, GLS, TMEM98, LZTS1, GNRHR, PTGER3, MMP11, MINK1, SERPINB9, SEC62, ITPR2, MCM2, DNAJC13, PTPN13, SCP2, SPRN, NKX3-1, SOX13, NPY1R, APBA2, SH2D3A, DPYD, ALG9, MYL11, SIPA1L3, SOX17, GPHN, SAC3D1, ADAM12, CCDC126, MPP7, SULT1C2, DDX3X, HOXB4, MNDA, KATNAL1, KITLG, CALCRL, CIP2A, HOXD8, CDKN1B, FAM13A, BUB1, MCOLN2, SBK1, NSG1, MED20, CLDN11, PNRC2, DTNA, EML2, ASL, SLIT2, KLK12, PCDH9, TFPI2, PDGFRL, ALDH3A2, CCNI, MCC, GAS1, PCLO, OGN, SIGLEC11, CSRNP2, WDR55, LCA5, SPAG5, NEK2, CBX2, HOXB9, TMEM47, CXXC5, TK1, MTHFD2, TSHZ3, KLHDC8A, GABRB3, ARID4A, CCM2L, RPL5, PRSS2, JAK3, BICD1, CMBL, SPOUT1, PTGDR, PRIMA1, TBC1D9, AOX1, BIRC5, PCDH17, PLA2G4A, PDK4, CCDC28A, RNPEPL1, ESM1, EXOSC4, CREBL2, RDM1, C2CD3, KDM4C, RABL6, HBA2, FAM133A, SLC39A8, SYTL1, SORBS2, HEY2, INHBB, TLCD1, FEN1, GPR19, SUSD2, KLK7, DTX1, AMZ2, URI1, COL5A1, RIPOR2, SACK1A, C4BPA, NHERF4, PWP1, CREBRF, PHACTR2, TMT1A, PTHLH, GXYLT2, MCM5, MBNL3, PECAM1, KLF12, ZNF710, KIF20A, S100A2, NFATC2IP, MTF2, TSLIG3B, MCFD2, VWF, ITLN1, RAB38, ABHD12B, VAPA, NDN, DOK6, MUC1, PDGFD, FAM171B, PCDHB8, CD24, KRT19, SNX7, BCO2, GET1, RMI2, SLC17A5, CENPN, HPSE, CHST9, VLDLR, PPP1R3B, ARPC4, KCNN2, FGL2, PRR15, GAS2L3, LOXL2, WFDC1, ARG2, SLC25A21, SLC51A, DDX50, NR2F1, TRAF4, NR6A1, TUBD1, LIPH, KBTBD11, SNTB1, TMEM38A, GZMB, FGFR2, TIMELESS, RERG, ZNF391, CDC20, ME1, ACADL, THADA, TOGARAM1, SLCO1A2, TNNI3, CYP2U1, DNA2, TSPAN12, RABEP1, HMHB1, F13B, DPP6, KIF14, NETO2, PROM2, PIP4P2, KCNG1, FBXO8, MSRB3, HOXC6, NOCT, FAT4, MED6, CDC7, SCNN1A, IMPDH2, KLHDC1, PRKAR2B, CORIN, PDLIM5, GNG12, KBTBD4, BAMBI, CCNE1, SLC4A11, CAV1, COLEC12, HCRT, HEYL, PPIL2, TMED5, CLIC5, GLCCI1, THY1, CLDN18, CCSAP, CENPF, WBP4, ELAVL2, ILDR1, EPHX4, DLGAP5, C7, NCOA1, ZAP70, RHD, FGF13, LYPD6, TRA2B, STIL, SUSD4, CD302, KIAA1217, PLAAT1, ZNF496, CPM, MEOX2, CFL2, CAB39L, CCDC32, DRD2, CPB1, LRP8, LARP6, PON2, SYPL1, SLC35G2, IGFLR1, CCNA2, ENPP4, OMD, AKAP7, ADA, RCHY1, XKR4, MYO10, CA13, SCNN1G, UNC5A, MGARP, AURKA, BORCS7, ANXA3, PRRX1, TENT5A, TMEM88, SCG5, COL4A6, SKAP2, NFYB, HSPA2, UCP2, TSPYL1, KLF9, TUSC3, ZNF91, CALCOCO2, RNF13, SNAI2, TSPAN13, CYP3A5, TIAM1, AFF3, FGF1, RBM34, DAB2, USP15, C1QTNF5, SGTB, ARRDC4, HBS1L, TBC1D5, VIPR2, GYG1, PKD2, TRIB2, NRG1, TXNIP, RHEX, CPNE8, KDR, TMEM8B, EMID1, COL13A1, FUT6, SLC9A9, FGD2, PABPC1, SLC4A4, DOP1B, KIZ, SYT13, PACSIN3, ZDBF2, CLCC1, ADGRL4, COL6A6, SLC44A2, LTO1, SLFN11, LRRC32, CELSR3, CDCA3, RPRM, RAB11FIP2, EXO5, FGFR1OP2, WDR90, FGF18, ARAP3, BMP2, COL9A2, BCAM, PWWP2B, PKIA, CDH6, SNX1, H2BC12, BSPRY, FLRT2, TMED10, PFKP, DCBLD2, QKI, TCEAL2, FPGS, GPR160, CSPG4, UBL3, LDB1, DST, RUNX1, TMTC1, NUP62, TIMP3, SLC52A2, ADD2, TNFRSF12A, SETX, FAM107A, ERICH3, CNTNAP5, GDF11, ZNF540, GABRG1, SLC39A4, HOOK1, RDH5, ZFPL1, DSC3, DEPDC1B, ITGB5, NOX4, HMMR, ABI3BP, BCHE, BCL2L12, WLS, RPS19, FJX1, RIOX2, NRXN3, STC2, PABPC1L, ARPC5, FYRD1, EEF1A1, ATOSA, TMEM255A, LRRTM1, ALDH1A3, RAD51, DOCK5, CDK15, TGFB2, PLSCR4, TMEM200A, ST7L, AGR2, CLEC4M, ZCCHC12, SLIT1, DNAJC12, OSBPL1A, SDCBP, FOXP1, SAP18, CDC14A, IFNGR1, KIF15, DIS3L2, CACNA1E, CYSLTR1, PNMA3, PROCR, DENND4B, CFAP299, PEA15, ASXL3, DIXDC1, HK2, SLITRK5, ADH5, CPQ, GSDME, CX3CL1, TOP2A, LGR6, RGS2, COL4A1, PTX3, JUP, HBB, RNASEL, SCN3B, ADGRG1, BCL2, ZMYM6, TYRP1, HPDL, FHL1, FABP4, BICDL1, GPR137B, IL6ST, CP, LIPA, RNF183, S100A10, ELF3, RORA, TPCN2, ME3, LTB4R, SPOCK1, KIFC2, NME8, FZD5, ARL17A, TERB2, PRSS23, DPP4, SLC34A2, PSRC1, ATG5, SATB1, PAQR4, DENND11, DSE, FDX2, EPB42, KAT2B, KRTAP4-1, AMIGO2, PNMA8A, CCNB2, NMNAT3, PTTG1, INTS4, RAD54L, MARCKS, DEFB126, TCF21, SPOPL, ECSCR, UBE2I, IGFBP2, ZNF572, PTP4A1, MCOLN3, UBE2C, CARD9, LIMK1, CDCA7, XDH, ALDH1L2, SYNPO2, ZHX1, LIFR, LAMP2, IKZF4, RGS1, MPL, LXN, STK31, CRYZ, NAP1L3, FCMR, APOLD1, ARHGEF39, L1CAM, KIFAP3, ADCYAP1, GARIN5A, SLCO6A1, C8orf48, CHGB, RECQL4, MTFR2, DLG2, LIX1L, F11, NR1H4, GJD3, PLA2R1, CAMTA1, FAM110C, TNFRSF4, AP1S1, SPC24, ST13, DCDC2, RAPGEF3, FMNL3, GATA4, THBD, SPAG16, COL22A1, SLC60A1, PHLPP2, MCM10, JMJD1C, TCEAL7, KIF1A, MS4A6A, EPS8, ATP10B, PITX2, FZD2, UHRF1, CDC16, ST6GALNAC1, NES, SFN, PDLIM3, CDKL2, CDKN3, NRTN, CDC6, IHO1, IQGAP3, ATAD2, H1-2, GPNMB, H2AZ2, NR3C2, CDT1, DTL, CLCN7, HLA-DOA, AFF1, LHX6, HELQ, CLK1, KLK6, LRRN4, CASP1, CALB2, LHX9, PDE1A, PCM1, KCNT1, RALGAPB, CRB2, CEMIP, CDYL, SYT11, MELK, BGN, CDH11, WDR17, RRM2, LAMB1, GNB5, TGFBR3, ZBTB44, RBMS1, CRB3, RNF146, EPCIP, HNMT, CEP70, MINPP1, SOBP, NFIA, SFRP1, PPP1R3C, SERINC1, SEL1L2, E2F7, PIP5K1B, DPP3, TNXB, SELENOF, PDZD2, ONECUT2, PRTG, RPAP3, COL15A1, SLC2A1, USP53, ZNF641, MXD3, ZWINT, DPY19L2, SLC25A27, PTPRN2, LRRK2, TFDP1, CSMD2, ROMO1, CHEK1, FARP2, GNGT1, KIF27, ECM2, LETM1, ITM2B, CHD7, PON3, ARX, ADRA2C, HTR3A, CCNE2, SELENOI, ATP2C1, TMEM17, CASP2, HYCC1, SH3GL2, ANKRD12, IFI16, SFMBT1, GNG2, LYPD1, HNRNPH2, APC, GHR, KLK8, DPYSL3, MUC16, IRX3, HBG2, L3MBTL1, CDK6, HEBP1, VCAN, KPNA2, TRPM1, NUDT7, ST6GAL2, CLN5, DESI2, AP1S2, MPZL2, ITGA7, COL20A1, TOM1L1, PTGIS, CCN6, GFPT2, SNCAIP, CGNL1, EMP1, GPM6A, SOX12, PRSS35, LIX1, DCAF4L1, FLG, CDC25A, CLDN3, HIPK3, FAM89A, ATP5MF, SMAD6, LRP2, RASAL1, GIMAP2, MED26, NR5A2, GGT7, TLL1, SEC61A2, PARD3B, BBLN, ATP6V0E1, SELENOP, SPRR3, CHCHD10, IBSP, AQP9, PRXL2A, BTF3, ASRGL1, SPAG9, SPATA7, GATA3, ATP10A, TKT, MYO3B, MIS18A, TSEN54, BCAN, SEMA3C, PBK, MEOX1, C21orf58, LYSMD3, JKAMP, APOA1, HDDC2, FOXR2, MICALL2, NT5E, ZDHHC4, HSPG2, MKI67, LIMS3, DMRT2, FANCI, JAK1, PKD1L1, IFT88, LEPR, ZC2HC1B, AKAP11, NCAPD3, ZNF93, ADAMTS17, GFPT1, SEMA6A, ESCO2, N4BP2L1, GRAMD1C, HOMER2, APLNR, HOXB8, PROS1, TRIM4, NHSL1, MEX3A, TCIRG1, ASH2L, FGF14, ZNF112, APOC1, TRIM36, LILRA4, GINS1, TCP1, KCNJ8, VGLL3, LEPROT, PCDH20, HS6ST2, NEFH, DOCK11, SMAD4, GPRC5B, LINGO1, LLGL1, SMPD3, CRIM1, MIB1, GNAS, LRRFIP1, JCAD, ENTPD1, HHIP, FAM171A1, AKT3, ATOX1, MET, PACSIN1, ZNF512B, CNGB3, GPSM2, CCDC68, GLT8D2, TP53I11, ADAM8, STX7, NCBP2, NUSAP1, SCD, PNO1, LRFN5, NOAZFP, TNF, RBMS3, DNAJC27, IL16, JPT1, UTP4, SCN4B, HPGD, FAM124A, ALDH1A1, CKS2, NOMO2, PRRC1, CHST2, CNTN1, CFAP36, WDR72, OCA2, SORT1, MIPEP, SCD5, TDRD3, HNRNPD, MATN4, FBXO3, PDE11A, SPART, PIK3IP1, SH3BP5, EGLN3, SFRP2, ITGBL1, RNF141, ATP7B, CBLN4, HSPA8, SORL1, BNC2, CRLS1, CHD9, FYB2, CNTN5, CHST1, SNN, LMTK1, FXYD3, DIRAS2, NECAB1, PPM1E, BZW2, PIF1, TRIP13, RUFY3, FGD5, RAB39B, TMEM106B, HTRA1, PITPNC1, PRKX, PLEKHH2, VIM, HSD17B6, FAM120B, OVOL2, GADL1, NCAPG, IL18, FAM111B, GINS4, STAB1, ECT2, ANKRD50, GMEB2, RAB31, CCDC25, NSD2, PKHD1L1, CAPN2, SPSB1, MTBP, GNAI1, MSX1, TRPA1, NCDN, MTUS2, MAF, GSTM3, CDC42EP3, MTUS1, REPS1, ZNF277, DGKG, RAB8B, KLF8, SKIC8, GLYAT, BEX1, EGFL6, TSPAN33, NT5DC2, POLG, TVP23A, MTG2, RIMS1, RNF157, NT5DC1, TACC3, GCA, FGF9, STT3B, NUP210, GRAMD2A, ARHGEF10, TMEM64, S100A1, SCRIB, CYP39A1, YIPF5, NFKB1, CFH, LARGE2, CXCL13, UBA7, KAZALD1, ATP10D, CHMP4C, PDE8B, GSPT2, RSPO1, GDPD1, ASB9, NXPH4, FNDC3A, DPEP3, FRY, FGF2, MICU3, SMTNL2, NBEA, TTF1, NR1H3, COL9A1, HS3ST1, GPR34, CPED1, POLI, CLIP4, CHRDL1, FGF12, DHX15, XK, TMTC4, PID1, CHN2, PIK3C2B, PRKAR1A, AKAP3, PIMREG, MDFIC, PTPRZ1, PILRB, RAB26, SYNE1, WSCD2, TMEFF2, TSPAN15, GSDMD, BDH2, WFDC2, MEIS2, PLXNA1, EPHX2, GCDH, COL3A1, CDC25C, H2AC18, NUF2, EFCAB7, MND1, DHFR2, CBS, COBLL1, DOCK4, AKR1C1, SGCG, DNMT3A, CELF2, COPB1, CACNG4, REEP1, PDE7B, PACRG, FLT1, GCNT1, DDR2, POLK, HSP90AB1, FANCD2, H3C4, SNX3, PLPBP, TMCO6, RC3H1, KIF23, NDFIP2, CCPG1, ABCA5, SH3GLB1, UFM1, CKAP2L, KIF11, RBSN, SST, TMC4, WDR91, BTNL9, PEX5L, KDM7A, SACK1D, DMD, NEK4, ERFE, S100A6, CSPG5, TFAP2A, RTF2, RAB27B, GALNT8, ARHGAP32, RGS4, FRAS1, MREG, NTNG1, PRMT2IP, TSPAN8, TMEM61, CENPU, ADAM21, RABGGTB, EPCAM, SCARB2, MANEAL, CENPA, SBSPON, TBC1D8B, CACNA1D, ST3GAL6, LEAP2, RNASE4, GALC, EZR, PCNX1, SLC1A3, SYT4, ZSWIM5, CCT4, CYYR1, CAPN9, TAGAP, ZNF385B, NAV1, ANXA4, SMARCA2, ACKR1, TTC39A, ASS1, MEF2A, CNR1, NCAPH, UFSP2, NAP1L1, NR2C2AP, PDSS2, RPL37A, PRAME, HMGCLL1, CLEC5A, EXD2, HLF, NKD2, NR3C1, C8orf76, RNF144B, ABHD13, DDIAS, EXO1, GPRASP1, CDKN2A, PSMA3, ABTB2, PODXL, SLC6A8, OAT, PAWR, BCAR3, NEK7, PCDH19, NT5DC4, MCF2, ZC3H12C, PLXDC1, OLFML1, ZNF222, BEX5, STYK1, ATXN7L1, NCAM1, SLC19A1, PLCL1, TSGA13, ASAH1, AHRR, NUDT6, CLMN, PRC1, MCTP2, ACAD9, OTOS, UGGT1, TTK, DIRAS3, RNF114, TMSB10, USP28, TNNT1, MAP1LC3B, PRG4, BCL11A, SPRYD4, ETS2, OSTM1, APOE, RBPMS, BLOC1S6, CLDN1, ZC3H13, SHANK3, CCDC82, TSACC, OMA1, RPL37, SET, RTN4, HAL, HRH4, ATP11A, MAZ, SLC5A6, EIF5, PCDH7, CNTNAP4, PSD4, FOLR1, ADGRD1, AKR1C2, CALM1, CTNNAL1, DPP9, RETREG1, ARMCX1, ERCC6L, SOX9, CHGA, SSX2IP, RIMS3, BST1, HASPIN, ZNF592, ADAMTS18, RAP1GAP2, GPT2, SVEP1, TMC6, GALNT2, PSD3, OPTN, CCDC88C, ZC4H2, RADX, MED21, MPDZ, CTPS2, CSGALNACT1, PDGFRA, OLFML2A, INTU, KRT86, ITM2A, DEFB1, S1PR3, CDON, SCTR, TGFBR2, ID4, CARD10, SOSTDC1, GJC1, NIPAL3, ARHGAP19, GIPC2, GALNT6, NAP1L2, ESD, LHX2, COL4A2, TRIM68, CEP126, DCN, H3-3B, GNB4, CMAS, PFDN6, CRABP2, SEMA5A, LGALS2, ADGRB3, FLAD1, NKAIN2, KLHL31, UQCRC2, CYS1, ARHGAP18, SGMS2, GULP1, LCN2, CAPN12, MCAM, PGGHG, FRMD8, TANK, OIP5, AASDHPPT, NAA38, PALMD, EPB41L5, PLCZ1, RAB28, DHRS13, TCF15, NDST2, BUB1B, PITPNM2, DYNC2H1, SGCE, GLDC, BBS2, GOLM1, MARCO, ARF3, AADACL2, S100A4, S100A13, THRSP, CCND2, SLC31A2, ANXA5, SLC41A2, RPL15, THAP2, BHLHE41, ACVRL1, LCN12, MEF2C, SMC1A, TBX2, HMGA2, DUSP2, CAVIN2, CLDN6, FZD10, DDI1, CDV3, PTGER4, LYSMD2, VPS26C, EFCAB3, LNPEP, CCDC80, CPVL, ALDH1A2, ANKS4B, KRT14, MGAT4B, PLEKHA5, VDR, TBC1D19, NEIL3, INPPL1, ITGA2, TMEM44, PTH2R, DYNC2LI1, SNCA, WNK2, MAST4, INTS6L, PDE9A, EID1, WASF3, SOCS3, POC1A, SYN2, B3GALT2, RBCK1, CTXN3, RTN1, TM2D2, GATA6, HLA-DOB, ARL4A, INTS3, TOR2A, MRGPRF, CMTM7, WNT2B, SLC13A5, SNPH, PLCE1, ZBTB43, DPP10, FOXA3, KIF18A, SYNGR2, LONRF2, ARMCX4, WNT5A, TMT1B, BNC1, NRBP2, BAZ2A, PCLAF, DNMBP, TRAPPC4, HAUS5, ORC6, ARHGAP44, DNAJB9, MAL, WNT7A, SAPCD2, UGP2, INMT, CASZ1, CAPN5, CYP27B1, RNF128, KLF2, SESN1, PPM1K, GREM1, SH3BGRL, CYP19A1, SDC2, CNTROB, RNF212, METTL25, VEGFA, SYNM, FANCB, PAX8, PBX2
Column: 1755-8794-2-71-S3.XLS-njb_UPS_2915_for_HCL_working-Gene_Symbol
Caption: The DEPs from each of these analyses are presented in Additional file **3**  Additional file 3supplemental_table_3_oci_expo_mda_intersections.xls. OCI, EXPO, and MD Anderson data intersection probe set lists  Click here for file

Genes (1849): RNF13, ITGB5, UGP2, MTFR2, KIF18A, ITPR3, DAPL1, MEX3A, CXCL13, RSPO1, NME7, GPR160, MCPH1, CDK15, AKAP11, PLA2R1, ZNF222, DOK6, ST6GAL2, GPM6B, ACAA2, GABRB3, EPS8, FZD10, FNDC3A, ATP11A, CORIN, PIP5K1B, SKAP2, ATP10B, KDM7A, LEAP2, VEGFA, HPSE, KLF12, IGFBP2, TXNIP, NR1H3, RYR2, LGALS8, HAL, SNX1, ZMYM6, CPED1, EFCAB3, ZHX1, SERINC1, PRSS35, PITPNM2, FANCA, GNGT1, TRIP13, CLIC5, CCDC28A, FYB2, TCP1, RABL6, FOXM1, ST3GAL6, ZNF112, PTGDR, PTGER4, CDCA3, CDYL, FGF1, GNB5, SYT13, RABEP2, PIK3IP1, MTHFD2, RAP1GAP2, BTF3, FAM120B, GLT8D2, MYL11, FZD7, DCBLD2, MIB1, MCOLN3, CEP55, FGFR1OP2, FXYD3, HBB, PKD1L1, GPR158, NR5A2, VCAN, ARG2, CLEC4M, NRG1, AMZ2, PFDN6, FILIP1, CXCL14, ASS1, CHD7, SLC4A11, IGF2BP3, PLXNA1, HOXC6, ATXN7L1, SLC5A6, DOP1B, KIF15, RAB27B, ASB9, PABPC1, OR5K1, PLEKHH2, FAM13C, NLGN4X, TPD52L1, EPHX4, SCG5, LCA5, MYO5B, SYNM, AFF1, CALHM6, TMEM37, COL6A3, CALCOCO2, TMEFF2, PDGFD, DDIAS, FMNL3, SLC9D1, CLDN6, MRPL12, TSHZ3, STIL, DSC3, TMCO6, SFMBT1, SNPH, PNRC2, FZD2, NEIL3, ZCCHC12, LHX9, RARRES1, TMEM106B, LIPH, RAB31, TROAP, GPNMB, ARHGAP32, GALNT8, NEK2, GLS, NSG1, ECM2, MAL, RNPEPL1, LILRA4, SLC2A5, ADA, LYPD1, SDCBP, NMNAT3, PWP1, BST1, WWTR1, SLAIN2, INAVA, EZH2, ITGA7, FRAS1, REPS1, STAMBPL1, FANCD2, HOXB8, INTS4, PCDH20, SAC3D1, BBS2, ADAM8, NEK7, TCF15, NPTX1, ARID4A, NFKB1, OTULIN, SBSPON, SLC19A1, LCN12, RAB17, PACSIN3, EVI5, PAWR, ILDR1, PGGHG, CNTNAP4, FGL2, FOXR2, TMEM88, KLF8, JPH1, CCDC32, SQLE, IGFLR1, MUC16, PNMA8A, SULT1C2, CLDN4, FHL1, ARF3, FOXA3, STYK1, UFM1, ZBTB43, CMBL, ZNF391, MED21, ZNF396, KNL1, LIFR, JCAD, KAT2B, DHRS7, ECT2, PODXL, SMPD3, CENPN, RNF157, SYN2, CNR1, GRAMD1C, TYRP1, UBE2C, INTS6L, GPALPP1, RORA, BIRC5, BDH2, CYP3A5, C21orf58, SOX12, GINS1, NXPH4, FGFR2, LGALS9, C5orf24, HIPK3, TRAPPC4, ME3, PDPN, TBX2, HMGCLL1, CDC25C, EZR, ORC6, TAPBP, MTHFD1, RNF144B, NHSL1, PON3, HEG1, CDON, PNPLA4, RBMS3, TYMS, NRBP2, MELK, BSPRY, IQGAP3, H1-1, LIPG, PSD4, NUDT11, LEPROTL1, PECAM1, PRTG, SLC16A1, NPTX2, ITM2B, LAMC1, CXCL3, PLS3, SGK3, CDCA2, MYCT1, KPNA2, NELL2, DIRAS3, PWWP3B, CEP126, FUT6, ZNF93, B4GALNT3, HCRT, ARHGAP18, CYSLTR1, RAB33A, HTATIP2, LNPEP, PID1, TTF1, LRP2, ADGRG6, DCAF4L1, HELLS, MMP11, TMTC4, GFPT1, LMO4, USP28, TRA2B, GET1, BNC2, CCDC126, HBS1L, PGRMC2, NCOA1, HAPLN1, KATNAL2, TMX4, H2BC5, ANKS4B, ZBTB44, EIF1, FGF9, SSX2IP, EME1, PTP4A1, ARRDC4, HELQ, PDK4, OPTN, PRKCA, CGNL1, SPRYD4, BBS4, TBC1D9, SCNN1G, LIMK1, VPS26C, PBX2, H2BC12, ASXL3, C8orf76, IP6K2, INPPL1, IFT88, AADACL2, ELF3, VMP1, PLCL2, GPR37, AGTR1, PAX6, FOXRED2, JUP, ANGPT2, CLEC5A, LSM14B, ERO1B, ZNF512B, GARIN5A, BCL2L12, COL9A1, CBL, FAM111B, CDC7, ACAT1, MYO10, PACRG, ABCA8, CNGB3, RNF128, VLDLR, OSGEPL1, HSD17B6, CIT, RFESD, COL5A1, SPON1, DNAJB9, ABI3BP, RPF1, PEA15, LXN, CEMIP, ARL4A, HDDC2, ATP2C1, MTMR6, SCRIB, ATRIP, ADAMTS18, PPM1H, PTPN13, WLS, TRIM36, RERG, KRT14, ESPL1, PEX5L, MIPEP, RAB39B, SLC2A1, PRRX1, SEMA3C, CXCR4, ANAPC16, GNAI1, DHRS13, SRI, DEPDC1, BCHE, SCARA3, TFDP1, SPOCK1, GHR, PDE11A, BLM, SFRP1, OCA2, SYTL4, TFE3, GPM6A, TMEM61, ERCC6L, CHCHD10, MINPP1, IRX3, THSD4, TLCD1, H4C8, SNCA, TCEAL7, ADAM21, NUP210, DSTN, MTBP, MAGEA4, GINS4, CSPG5, SORBS2, ID4, CFL2, CCM2L, MAP4K1, ADAMTS3, CDC20, EIF3M, AP1S1, LGALS3, AFF3, SGTB, S100A10, PITPNC1, PPARD, MUC5AC, WASF3, GCDH, AKR1C2, CTNNAL1, HBG2, DHFR2, TRIB2, SHANK3, CATSPERT, INKA2, SLC26A3, TPBG, ARMCX1, VPS8, AURKA, FEZ2, SMARCA2, JMJD1C, EGLN3, TSPAN5, LMTK1, INTU, IKZF4, CNTN4, CRB2, ALDH1L2, MLLT6, CSRNP2, LZTS1, RALGAPB, GAS2L3, NES, RAB22A, DPY19L3, CHRDL1, PBK, GSDMD, LGR6, SLC13A5, CACNB2, CHGB, CDK6, PDE8B, PRG4, GCAT, PLXND1, ZDBF2, MCM2, RECQL4, SOX9, RTN4, AKAP12, ATP6V1D, PLAAT1, RNF141, TSPAN8, PCOLCE2, SYT4, DMD, KLHDC8A, SFRP2, CACNA1D, C2CD3, CACNG4, CFAP299, SLITRK5, MRPL19, COLEC12, NOCT, KIF11, PARD3B, ABHD12B, RNASEL, NEB, SIPA1L3, COL13A1, ALDH1A2, FAM124A, CCN6, ZNF641, SH3BGRL, HSPA12A, NUSAP1, RABEP1, GIPC2, GNB4, ENTPD1, STX7, ITGA2, DPP10, FOLR3, DNAJC27, ASH2L, PCLAF, AMDHD1, COL3A1, HMGA1, CMAS, HOXB9, CYBRD1, TIAM1, IL18, AZI2, CCT4, PROS1, HEY2, COL12A1, CCNI, AP1S2, TRPA1, FRY, DAPK1, PAQR6, AMIGO2, ALG5, INTS3, POLI, ACVRL1, KLK8, APC, PLAC1, PNO1, MAF, FPGS, ADAMDEC1, PKIA, PTHLH, CALCRL, PRC1, TRIM68, C8orf48, DDX3X, NKD2, CBX2, FBXO8, CCNE1, HMMR, RBCK1, NTNG1, GLYAT, NCAM1, DNAJB4, CFAP36, LHX1, TMEM123, LOXL2, CYSTM1, S100A13, DPEP3, SEMA3F, MPP7, CLCN7, PTPRB, DNAJC13, STON2, SGO1, MAN1A1, MAP3K8, DESI2, GFPT2, TNNI3, CXXC5, UQCRC2, FANCI, MND1, AKAP3, TM4SF18, RNASEH2A, MX2, ABTB2, CDC6, FRMD4B, HMHB1, ADH5, CXCL17, RASAL1, SMAD6, SLIT1, HASPIN, GNG2, SNX7, JAK1, BTD, RADX, TIMELESS, ALDH3A2, MCM5, MET, GUCY1B1, E2F2, RBPMS, FOXP1, SOSTDC1, C1QTNF5, EPB41L5, CNTN1, GPR34, CDCA8, CX3CL1, SOCS2, KLHL31, LLGL1, NAP1L3, SLC51A, CDKN2A, TPCN2, DDX50, AQP6, NDUFA10, RAB26, SLFN11, HLA-DOA, MICALL2, NCAPG, CBLN4, FCMR, CHN2, HLF, TMEM44, WFDC1, SHOC1, IMPDH2, FDX2, ASL, NRG3, CNTN3, CCNB2, PDE7B, INMT, PON2, PPM1E, FLRT3, MUC1, EPCAM, EIF5, GREM1, USP35, MTUS2, CLDN3, PHLDB2, SLC60A1, ST6GALNAC2, PKD2, LTO1, ACTR10, POLQ, NR3C1, ITGB8, COL20A1, MEF2C, HSPA2, SH3RF2, TSPAN12, DPP6, ACAD9, ARHGEF39, CYP2U1, UCK2, ZNF91, NECAB1, CAVIN2, SEC62, UHRF1, PKHD1L1, BCAR3, ONECUT2, LIX1L, NRTN, MARCO, PAPSS2, ANXA5, KLF4, KLHL14, NUP62, LHX6, FAM171B, MTG2, KITLG, SPART, UGT8, MICU3, ESPN, RIMS3, HSPG2, HYCC1, HOOK1, PLCL1, CELSR3, USP15, FGD2, DEFB126, EMG1, CD24, SUSD4, HOXD8, PRAME, AASDHPPT, NEK4, RAPGEF3, DTNA, CALM1, SORL1, EEF1A1, BCL11A, GPRASP1, NAV3, MTUS1, DNMT3B, MCM4, PRIMA1, UCP2, S100A6, TGFBR2, XKR4, ADGRD1, RTF2, SEMA6A, WDR91, SERPINB9, KCNRG, BGN, ZNF385B, IRAK1, TGFBR3, SLCO1A2, SPOPL, LAMP2, GAS1, RNF114, HMGA2, CHMP4C, TACC1, NDN, PTX3, DENND11, FANCB, MBNL3, SEC61A2, CCDC82, CALML4, TENT5A, RDH5, RTKN2, PEX7, KIAA1217, METTL25, UTP4, CRLS1, GJD3, CSGALNACT1, SH2D3A, MED26, L3MBTL1, FRMD8, CLCC1, SLC44A2, CRIM1, MSRB3, TCIRG1, PPP1R3B, GNRHR, FEN1, ADGRB3, SLCO6A1, CTXN3, NR1H4, RAB28, ALDH1B1, NRN1, HDAC7, LYPLAL1, FZD5, SST, MTRF1L, KCNJ8, LRRTM1, CACNA1E, ARHGEF10, PLA2G4A, BNC1, CDCA5, PRXL2A, KLK12, QKI, SPAG16, SPC25, LAMA2, TSACC, DIRAS2, CDC42EP3, HS6ST2, CDH24, TMED10, PLEKHA5, DNMBP, BDH1, PCDH17, OSTM1, ARHGAP19, HELZ2, GATM, MAGEA1, L3MBTL3, ADGRL4, H2AC17, KCNMB3, FBXL17, SESN1, SH3GLB1, CHTF18, ST8SIA2, VAPA, RNF146, SOX17, RUNX1, PCDH9, TMPRSS4, CTPS2, SFN, DGKG, KAZALD1, CNTN5, RAB14, URI1, NT5E, LETM1, CYP27B1, TTC39A, CCPG1, TNF, ADD2, NAP1L2, FLG, CKAP2L, RGS5, FAM133A, LRP11, COBLL1, DIPK1B, DHX15, RASGEF1A, PTGER3, NFIA, HK2, NAALAD2, CP, SYPL1, SNAPC4, TCF21, ARAP3, ENPP5, NTN4, ZNF572, TUBG1, ITGAV, BPNT1, IFI16, SYNPO2, TANK, SORBS1, CPB1, APOC1, LHX2, RASSF8, CTHRC1, KIF20A, RPAP3, RPL3, PCDH7, MREG, ITM2A, ANXA3, DIS3L2, ATAD5, RAB1A, ARX, TNNT1, NALF2, MEIS2, WFDC2, PRKX, SLC41A2, RNASE4, MDFIC, TTK, GOLM1, ENPP4, PROM2, PAQR4, ABHD13, SEMA5A, ANXA4, NCAPH, FAT4, OSBPL1A, JKAMP, KIZ, KIFAP3, AHRR, DIXDC1, KLK6, GATA4, DOCK4, CYP19A1, WNT2B, H3C4, DNAJC12, IL16, WNT5A, CA13, LRFN5, ESD, RTN1, TPX2, SGPP1, BCL2, S1PR3, DNMT3A, EHF, DOCK5, TERB2, CDH11, LEPR, TEDC2, BUB1B, ANXA1, GRHL2, ZC2HC1B, RGS2, SAP18, ANKRD29, FOXH1, PPP1R14B, PLPBP, CCDC68, SEMA5B, RUNDC3B, ALDH1A3, KRTAP10-11, PTH2R, SGCE, TNFSF13B, SELENOP, THY1, KRT86, INHBB, RGS3, KLK7, BRICD5, ARL17A, KLF10, OMA1, VDR, ADGRG1, NRXN3, ZNF592, EIF3D, MBD6, GTSE1, RGS1, BBLN, GDF11, PCLO, MAOA, CASP1, TBX3, CDC25A, ST6GALNAC1, GATA6, LEPROT, CCNDBP1, GXYLT2, CACNA1A, PSMA3, ARPC4, RBM34, UBL3, TMT1A, RNF183, DYNC2LI1, NOL4L, BCAM, KIF23, WDR72, MMP28, EID1, LIMA1, SATB1, B2M, NR2F1, RSBN1, CAV1, NT5DC4, DPH6, BOLA2, NR2F6, SLC6A8, ROMO1, GPR39, OLFML2A, GPSM2, CBS, ATG5, AUNIP, COPB1, SGCG, EPCIP, IL6ST, MS4A6A, HSPA8, TMEM200A, SLC25A21, MIS18A, ABTB3, SOCS3, SYNE1, SLC1A3, SCN3B, PLCZ1, SH3GL2, DYRK2, PDE9A, SLC46A3, NUF2, CDC16, BEX5, CCDC110, PDGFRL, KCNG1, MYH14, MAGEA11, NR6A1, TMEM8B, APOLD1, PCNX1, SMC1A, PABPC1L, STK31, ARHGAP44, C12orf56, TNXB, NRP2, ASRGL1, ZWINT, PRR15, CCSAP, SKIL, KIF14, EXD2, FCHO2, MPZL2, UBE2I, CCDC90B, PRSS23, ENO3, GDPD1, CHGA, SOX11, EPB42, WNT7A, PLSCR4, HNRNPD, SPAG9, TOM1L1, RPS19, CDH6, SACK1A, ZIC1, CPNE8, TKT, PRMT2IP, PSAT1, PHACTR2, KRTAP4-1, LYSMD3, COL4A1, MCF2, AJAP1, NLRP1, ANKRD50, PPM1K, JPT1, WDR90, PCDHB8, GPR137B, FARP2, RIOX2, RGL2, ERFE, CAPN2, PDZD2, S100A4, SNX3, ATP5MF, ZC4H2, WSCD2, MAST4, FJX1, FABP4, LTB4R, STC2, KLHDC1, CASD1, PLPP1, SLITRK6, CAV2, SQOR, TMTC1, SLC25A27, ZAP70, E2F7, SCD5, SACK1D, CCDC88C, ZNF3, GGCX, TFPI2, NCDN, SLC35G2, SYNE4, GABRG1, LIMS3, BLOC1S6, APLNR, CMTM7, HNRNPH2, KDM4C, PCYOX1, DENND4B, KDR, MATN4, CDT1, HSP90AB1, RHD, MAZ, ZNF257, SPRR3, EXOSC4, ZNF277, LAMB1, THAP2, TAS2R39, BZW2, LYPD6, CD302, CKS2, KLHL23, ZNF496, COL9A2, TOB1, SLC26A7, NCAPD3, GABRB1, CSPG4, S100A1, RPRM, CELF2, TMEM64, ADAMTS17, ATOX1, SLC39A8, CCNB1, CPVL, PFKP, PTPRZ1, ARHGAP28, TMEM47, H3-3B, EFNB3, GSDME, OGFOD1, PCNX4, CPE, DUSP2, RETREG1, PRRG2, MEF2A, TUBD1, CALB2, NAA38, COL4A6, PDE5A, CRTAC1, XDH, ANTXR2, NDFIP2, ST7L, TM2D2, ZNF618, AS3MT, SNCAIP, PCM1, BTNL9, SELENOI, CENPK, JAK3, PYM1, DNAJC21, SOBP, PSRC1, FAM47B, TSPAN13, CDC14A, TIMP3, DNA2, PARM1, PDLIM5, TDRD3, CCNA2, PILRB, HEBP1, SKIC8, PDGFRA, ADCYAP1, SNN, TGFB2, LRRN4, GALC, AKR1C1, TMEM139, RAD51, CARD9, LAMA4, LYSMD2, FLT1, KATNAL1, GGT7, MKI67, PIWIL1, XK, NIPAL3, PRKAR1A, PLXDC1, CREBL2, DPYSL3, GYG1, KBTBD11, ATP10D, RAB11FIP2, UGGT1, PHLPP2, BHLHE41, PACSIN1, SLIT2, PLCE1, HHIP, ACADL, DTX1, MCOLN2, STAB1, CLN5, OLFML1, TACC3, MEOX2, COL4A2, REEP1, RHOU, ITPR2, REX1BD, UBXN10, GLDC, NAP1L1, TMEM255A, SYT11, BIK, PALMD, COL22A1, ECSCR, RNF180, AGGF1, ELOVL6, TK1, MRGPRF, TOR2A, ECRG4, ESM1, NHERF4, CIP2A, TSPAN15, TRIO, MCAM, CDCA7, ST13, GLDN, THRSP, SYK, PIF1, HACD1, MED20, H2AC18, DLGAP5, PHOX2A, COL6A6, SPOUT1, PPIL2, SH3BP5, GSPT2, RDX, AQP9, RBSN, GCNT1, DIAPH3, GJA5, SOX13, UNC5A, S100A8, SLC31A2, ANKRD12, F11, C7, ESRP1, DAB2, CNOT10, DCDC2, CENPU, WNK2, IBSP, EFEMP1, CNTNAP5, MEDAG, LSM4, KIF27, MGP, CLDN1, YIPF5, TSPAN33, MMP1, BBS12, USP53, FAM110C, CCNE2, ITLN1, SDC2, NFYB, AOX1, ITGBL1, ALDH1A1, GULP1, SORT1, HSD17B2, RCHY1, DPYD, HSPA12B, SYTL1, TMC4, MAOB, RIMS1, BTG1, ZNF540, SNAI2, FGF2, COL15A1, OGN, PANK1, MGAT4B, RAB38, TOGARAM1, KIF2C, RPL37, GPR19, ST6GALNAC3, POR, GIMAP2, CFH, EFCAB7, RC3H1, PDSS2, ETS2, RAPGEF5, PSD2, MPDZ, MINK1, BEX1, LCN2, KCNT1, STT3B, CSMD2, MARCKS, ATP7B, HPGD, SOWAHC, H2AZ2, PRRC1, MED6, TOP2A, TSPYL1, TLE4, TCEAL2, NR0B1, B3GALT2, FGD5, NSD2, L1CAM, ZNF521, RAB8B, ALG9, ABCA5, DCN, DST, POLK, RCOR3, FGF18, CCDC25, ADAM12, CNRIP1, F13B, LARP6, TNFRSF12A, NR3C2, SBK1, GFM2, LONRF2, UFSP2, FAS, SLC9A9, SETX, CASZ1, RGS18, SCP2, CDKN3, NOMO2, CDO1, MNDA, ARG1, PTGIS, BAZ2A, CNTROB, CLIP4, NAV1, GJC1, ICA1, SLC27A3, OTOS, PAX8, NFIB, SPRN, LEMD1, NFATC2IP, MYO3B, CENPA, TFPI, PEG3, GALNT2, CLDN11, DDI1, TP53I11, CAMTA1, CYS1, SASH1, DSE, TRPC1, DPP9, MEOX1, GADL1, MPL, KCNT2, ADRA2C, TMEM45B, ATOSA, APBA2, PRSS2, SNTB1, SLC52A2, UNC5D, CENPE, CAPN12, SOX6, ACKR1, CTLA4, IHO1, DMRT2, LINGO1, ZCCHC9, TSEN54, APOE, DYNC2H1, NAP1L5, KLF9, NOTCH3, NUDT7, WBP4, POLG, SLC39A4, FERMT1, ME1, HTRA1, MCM10, N4BP2L1, HPDL, CCND2, SEL1L2, CCDC80, PIP4P2, APOA1, CHST1, LDB1, RBMS1, SUSD2, CAB39L, GLCCI1, NPY1R, PNMA3, KIFC2, DOCK11, FBXO3, GSTM3, HNRNPDL, CFL1, SCD, MCFD2, HAUS5, SORD, RIPOR2, GPT2, SMAD4, NDFIP1, TAGAP, OAT, CIRBP, FGF12, SVEP1, EML2, DRD2, TNFRSF4, CLDN15, OVOL2, MCTP2, HDGF, GNG12, WDR55, NME8, MECOM, CARD10, ESCO2, CDKN1B, CDV3, WDR17, TRAF4, FYRD1, SAPCD2, SNX2, TMEM38A, MMP7, SPAG5, ASAH1, OMD, SCTR, ZNF710, NDNF, CFAP20DC, PTPRG, BICD1, TFAP2A, ZC3H13, S100A2, HRH4, RPL37A, GRAMD2A, CYP39A1, FLAD1, KPNA1, GPRASP2, LRRFIP1, GINS2, ASPM, TRPM1, RHBDF2, PCDH19, TMEM98, DPP3, TSGA13, PTTG1, HBA1, TBC1D8B, IFNGR1, TUSC3, ZNF578, TSLIG3B, CEP70, TBC1D10C, EMP1, TMC6, FAM89A, KCNN2, EXO1, PIMREG, RPL15, DSCAML1, DEPDC1B, RAD54L, SMAD5, CLMN, SMTNL2, HBA2, SLC34A2, DOCK10, CAPN9, ZC3H12C, CLDN18, TBX15, MGARP, SLC66A3, DYNLRB2, DEFB1, BICDL1, THADA, CDKL2, TMT1B, NEGR1, PPP1R3C, ZDHHC4, H1-2, NETO2, EGFL6, TBC1D5, KBTBD4, VIM, FGF13, LIX1, FLRT2, ODC1, BCAT1, PSD3, MANEAL, EXO5, NUDT6, C7orf25, RPL22, RMI2, DPP4, CENPF, HEYL, ATP10A, HOXB7, LRRK2, CASP2, SCN4B, MTF2, ZSWIM5, SCNN1A, IL20RA, BUB1, DDR2, LARGE2, CAST, NR2C2AP, ARHGAP27, RRM2, THBD, SPC24, GPHN, GPRC5B, FYCO1, FAM13A, RPL5, ATF6B, OIP5, ARPC5, DTWD1, KRT19, FGF14, UAP1, BCAN, TMSB10, KIF1A, SPSB1, NOX4, GCA, CHST2, BAMBI, ZFPL1, RXFP1, TRNAU1AP, MXD3, TMED5, NBEA, CRB3, VGLL3, DLG2, ARRDC3, ARMCX4, SEMA6D, AKT3, RHEX, SYBU, HS3ST1, LPCAT1, BDKRB1, E2F8, PIK3C2B, CHEK1, GARIN1A, LRRC32, DTL, TLL1, ELAVL2, FAM107A, GATA3, UBA7, LGALS2, SLC17A5, PCED1B, AGR2, GPR137C, PROCR, TMEM17, LRP8, PMP22, DPY19L2, GALNT6, CHST9, CRYZ, NRSN1, ATP6V0E1, BMP2, HLA-DOB, C4BPA, KCTD1, TRIM4, CLK1, NKAIN2, ZDHHC2, PRKAR2B, RUFY3, BCO2, ATAD2, NDST2, SIGLEC11, RGS4, TBC1D19, NT5DC2, MAP1LC3B, GNAS, MSX1, POC1A, AKAP7, HNMT, PDLIM3, HOMER2, CPQ, ERICH3, CREBRF, NKX3-1, RNF130, CRABP2, EMID1, ANOS1, NEFH, EPHX2, HIRA, HSPB3, SCARB2, PWWP2B, LIPA, GZMB, PITX2, CAPN5, RACGAP1, CYYR1, GMEB2, KLF2, SLC4A4, SGMS2, MCC, VWF, VIPR2, SPATA7, CPM, AIF1L, SYNGR2, NCBP2, HTR3A, TMEM245, SLC8A1, FOLR1, OVOL1, RDM1, RABGGTB, RAD51AP1, ZFPM2, TTC9, CHD9, RNF212, PTPRN2, FAM171A1, HOXB4, PDIA4, BORCS7, SET, TIMM21, NOAZFP, NT5DC1, TVP23A, PDE1A, CFI
Column: 1755-8794-2-71-S2.XLS-2915_for_supp_table_1_txt-Unnamed_2
Caption: We generated **2**  Additional file 2supplemental_table_2_2320.xls. differentially expressed genes  Click here for file

Genes (62): EFEMP1, OGN, GAS1, FLRT2, ABCA8, COLEC12, MGP, CHRDL1, PLA2G4A, SVEP1, COL14A1, ADH1B, MEIS2, PPP4R2, SLIT2, GLT8D2, DSE, CDH11, PDGFRA, AOX1, CDO1, C7, ABI3BP, CD302, PTGIS, PDLIM3, PCOLCE2, PDGFRL, GSTM3, FZD7, CELF2, ALDH1A1, CFH, LAMA2, SDC2, PDE4DIP, PTPN13, PDGFD, TNXB, NT5E, ECM2, GPNMB, SPOCK1, CYBRD1, SGCE, OMD, OLFML1, HTRA1, AKR1C1, AKR1C2, COL3A1, WNT5A, NPY1R, TSPAN8, GFPT2, DCN, RNASE4, ROBO1, PCDH9, PRRX1, HOXC6, SEMA3C
Column: 1755-8794-2-71-S6.XLS-Supplemetal_Table_6_63_overlap-63_Gene_Overlap_between_NOSE_gene_set_and_BOQUEST_CD31PLUS_VS_CD31MINUS_DN_gene_set_from_MSigDB
Caption: and Z-score normalization of these individual genes are presented in Additional files 5 and **6**  Additional file 6supplemental_figure_1_legend.doc. supplemental_figure_1_legend  Click here for file

Paper: PMC2806370
